Paper: PMC3109195
Source: Rummagene, which extracts columns of genes from supplementary tables. Genes are given as human symbols even where the study used another organism, and not in the table's order.

Column: v1.xml-Table_2-48_hrs
Genes (47): ADORA2A, C5, CASP1, CASP4, CCL2, CCR3, CD14, CD55, CHUK, COLEC12, FN1, HMOX1, IFNA1, IFNB1, IFNGR1, IFNGR2, IKBKB, IL10, IL1A, IL1B, IL1R1, IL1RAP, IL36R, IL37, IL6, IRAK1, IRAK2, IRF1, LY96, MAPK14, MAPK8, MIF, MYD88, NLRC4, PGLYRP1, SERPINA1, SERPINE1, SFTPD, TGFB1, TLR2, TLR3, TLR4, TLR6, TNF, TNFRSF1A, TOLLIP, TRAF6
